Source: Rummagene, which extracts columns of genes from supplementary tables. Genes are given as human symbols even where the study used another organism, and not in the table's order.

Genes (5): GP5, GTPBP1, GP6, GP2, CD36
Column: materials-14-01529.nxml--Group
Caption: and the specimens were broken. The test results of the specimens are shown in **Table 7**  Test results of specimensGP1GP2GP3GP4GP5GP6GP7GP8

Paper: PMC8004054
